Paper: PMC11256093
Gene lists read by software from the paper's tables and supplementary files (Rummagene). Names were converted to human gene symbols, whatever the organism studied; row order is not kept.

Column: ao3c07536_si_001.pdf-0-Unnamed_0; ao3c07536_si_001.pdf-3-DFT
Genes (8): C5, C12orf57, C3, C9, SUPT20H, C2, C7, C4A

Column: ao3c07536_si_001.pdf-1-SL; ao3c07536_si_001.pdf-3-SL
Genes (7): C4A, C6, SUPT20H, PSMD1, C9, C7, C5

Column: ao3c07536_si_001.pdf-1-Unnamed_0
Genes (9): PSMD1, C3, C12orf57, C9, C7, C4A, C6, SUPT20H, C5

Column: ao3c07536_si_001.pdf-1-Unnamed_1
Genes (9): SUPT20H, C7, C4A, C6, C2, C9, C12orf57, C3, C5

Column: ao3c07536_si_001.pdf-3-XRD
Genes (8): SUPT20H, C6, PSMD1, C4A, C9, C3, C12orf57, C5

Column: ao3c07536_si_001.pdf-3-Unnamed_0
Genes (8): C9, C3, PSMD1, C4A, C2, SUPT20H, C6, C12orf57

Column: ao3c07536_si_001.pdf-4-Cu1
Genes (6): PLAC8, C3, C12orf57, C4A, C7, SUPT20H
